Gene lists read by software from the paper's tables and supplementary files (Rummagene). Names were converted to human gene symbols, whatever the organism studied; row order is not kept.

Genes (10): CLDN1, CLDN10, CLDN15, CLDN18, CLDN2, CLDN3, CLDN4, CLDN5, CLDN6, CLDN7
Column: 2252.nxml--Name
Caption: claudins or in barrier-regulating TJ (ZO1, occludin, JAM-A) or adherens junction (AJ; E-cadherin) components (**Table 1**)  Expression of TJ and AJ components in HIF1β KD T84 cellsCLDN1CLDN2CLDN3CLDN4CLDN5CLDN6CLDN7CLDN10CLDN15CLDN18ZO1OccludinJAM-AE-cadherin

Paper: PMC4462943
